Paper: PMC6168466
Source: Rummagene, which extracts columns of genes from supplementary tables. Genes are given as human symbols even where the study used another organism, and not in the table's order.

Column: 41598_2018_32638_MOESM2_ESM.xlsx-S10_Eud_CI-Unnamed_9
Caption: Control of eudaimonic well-being (λGC = 1.14) and hedonic well-being (λGC_UKB ID 4526 = 1.1**3**)  Supplementary Tables
Genes (7): LEP, RBM28, PAX4, ERC2, CACNA2D3, SND1, LRRC4

Column: 41598_2018_32638_MOESM2_ESM.xlsx-S11_Pos_Map_SNPs_p_005-S11_Positional_Mapping_of_all_SNPs_associated_with_eudaimonic_well-being_p_0_05
Caption: Control of eudaimonic well-being (λGC = 1.14) and hedonic well-being (λGC_UKB ID 4526 = 1.1**3**)  Supplementary Tables
Genes (9): LRRC4, TET2, CSE1L, ARFGEF2, FRYL, STAU1, TAGLN3, SND1, CASR

Column: 41598_2018_32638_MOESM2_ESM.xlsx-S11_Pos_Map_SNPs_p_005-Unnamed_9
Caption: Control of eudaimonic well-being (λGC = 1.14) and hedonic well-being (λGC_UKB ID 4526 = 1.1**3**)  Supplementary Tables
Genes (10): TET2, SND1, CSE1L, ARFGEF2, DHRS11, TAGLN3, FRYL, LRRC4, CASR, STAU1

Column: 41598_2018_32638_MOESM2_ESM.xlsx-S12_Hedonic_WB_GWAS_catalogue-Unnamed_16
Caption: Control of eudaimonic well-being (λGC = 1.14) and hedonic well-being (λGC_UKB ID 4526 = 1.1**3**)  Supplementary Tables
Genes (5): ARFGEF2, CSE1L, PCSK2, ZNFX1, STAU1

Column: 41598_2018_32638_MOESM2_ESM.xlsx-S13_Hed_Pos_Map_lead_SNPs-S13_Positional_mapping_of_the_lead_SNPs_associated_with_Hedonic_well-being; 41598_2018_32638_MOESM2_ESM.xlsx-S13_Hed_Pos_Map_lead_SNPs-Unnamed_1
Caption: Control of eudaimonic well-being (λGC = 1.14) and hedonic well-being (λGC_UKB ID 4526 = 1.1**3**)  Supplementary Tables
Genes (7): PREX1, ARFGEF2, KCNB1, ZNFX1, STAU1, CSE1L, FSHR

Column: 41598_2018_32638_MOESM2_ESM.xlsx-S13_Hed_Pos_Map_lead_SNPs-Unnamed_7
Caption: Control of eudaimonic well-being (λGC = 1.14) and hedonic well-being (λGC_UKB ID 4526 = 1.1**3**)  Supplementary Tables
Genes (8): KCNB1, FNDC3A, STAU1, ARFGEF2, CSE1L, ZNFX1, PREX1, FSHR

Column: 41598_2018_32638_MOESM2_ESM.xlsx-S14_Hed_eQTL-Unnamed_3; 41598_2018_32638_MOESM2_ESM.xlsx-S14_Hed_eQTL-Unnamed_12
Caption: Control of eudaimonic well-being (λGC = 1.14) and hedonic well-being (λGC_UKB ID 4526 = 1.1**3**)  Supplementary Tables
Genes (9): STAU1, FSHR, CSE1L, KCNB1, PCSK2, ZNFX1, BFSP1, PREX1, ARFGEF2

Column: 41598_2018_32638_MOESM2_ESM.xlsx-S15Hed_CI-Unnamed_9
Caption: Control of eudaimonic well-being (λGC = 1.14) and hedonic well-being (λGC_UKB ID 4526 = 1.1**3**)  Supplementary Tables
Genes (38): OR4B1, OR4C46, CSE1L, FBXO11, BCAT1, OR4C12, OR4X1, SULF2, ZMYND8, KIF16B, KCNJ8, SLC2A10, NCOA3, SLC9A8, PTGIS, ZNF133, GTF2A1L, SNRPB2, OR4X2, SOX5, IRAG2, FOLH1, FSHR, LDHB, ZNFX1, LHCGR, SLCO1C1, OR4A5, OR4C5, OVOL2, OR4C13, TSNARE1, TRIM49B, OR4A47, OTOR, ABCC9, KCNB1, TRIM64C

Column: 41598_2018_32638_MOESM2_ESM.xlsx-S16_Pos_Map_SNPs_p_005-S16_Positional_Mapping_all_SNPs_associated_with_Hedonic_well-being_p_0_05
Caption: Control of eudaimonic well-being (λGC = 1.14) and hedonic well-being (λGC_UKB ID 4526 = 1.1**3**)  Supplementary Tables
Genes (30): GSTO1, MPV17, HP1BP3, SAPCD1, TAL1, HLA-B, ARFGEF2, CACNA1A, GABBR1, H2BC15, AUTS2, RPP21, H2BC13, TRIM26, CARMIL1, H4C11, EIF4G3, VWA7, EGR3, STAU1, CDH9, ZSCAN9, ZMYND8, C8orf58, TRIM54, H2AC13, CSE1L, DNAJC5G, OR2H2, ZKSCAN4

Column: 41598_2018_32638_MOESM2_ESM.xlsx-S16_Pos_Map_SNPs_p_005-Unnamed_9
Caption: Control of eudaimonic well-being (λGC = 1.14) and hedonic well-being (λGC_UKB ID 4526 = 1.1**3**)  Supplementary Tables
Genes (35): SAPCD1, H4C11, OR2H2, H2BC13, C8orf58, TRIM54, TAL1, GABBR1, HLA-B, H2AC14, H4C12, ZSCAN9, CACNA1A, TRIM26, DNAJC5G, CDH9, H3C10, EIF4G3, AUTS2, RPP21, H2AC15, MPV17, H2AC13, H2BC14, STAU1, ZKSCAN4, GSTO1, ARFGEF2, CSE1L, H2BC15, EGR3, CARMIL1, ZMYND8, VWA7, HP1BP3
